Paper: PMC8410554
Gene lists read by software from the paper's tables and supplementary files (Rummagene). Names were converted to human gene symbols, whatever the organism studied; row order is not kept.

Column: MOL2-15-2363-s001.docx-5-GENES_IN_TARGET_PANEL
Caption: EML4‐ALK rearrangement was carried out by different methodologies, according to each participant center (Table **S1**)  Fig. S1. Flowchart of the bioinformatic pipeline optimized for the processing and assessment of variants at the ALK gene locus.Fig. S2. Frequency of ALK missense mutations identified in the study population.Fig. S3. PFS and OS curves according to F129L (MAP2K1) mutation status.Table S1. Identification of EML4‐ALK translocation.Table S2. Genes included in the NGS panel used.Table S3. DNA genotyping of PBMCs.Table S4. List of mutations in ALK locus tested by dPCR.Table S5. ALK‐Is treatments of the study cohort.Table S6. List of all somatic mutations detected in the study cohort.Table S7. Cross‐table describing PPA, NPA and ORA for ALK cohort using VALK tool.Table S8. Cross‐tables describing PPA, NPA and ORA for Valencia cohort using VALK tool.Table S9. Cross‐tables describing PPA, NPA and ORA for ALK cohort using the Oncomine Filter.Table S10. Cross‐tables describing PPA, NPA and ORA for Valencia cohort using the Oncomine Filter.Table S11. List of the mutations detected at disease progression and status at baseline or in previous sample  Click here for additional data file
Genes (26): AKT1, ALK, APC, AR, ARAF, BRAF, CCND1, CCND2, CCND3, CDK4, CDK6, CHEK2, CTNNB1, DDR2, EGFR, ERBB2, ERBB3, ERG, ESR1, ETV1, FBXW7, FGFR1, FGFR2, FGFR3, FGFR4, FLT3

Column: MOL2-15-2363-s001.docx-5-GENES_IN_TARGET_PANEL_1
Genes (26): GNA11, GNAQ, GNAS, HRAS, IDH1, IDH2, KIT, KRAS, MAP2K1, MAP2K2, MET, MTOR, MYC, NRAS, NTRK1, NTRK3, PDGFRA, PIK3CA, PTEN, RAF1, RET, ROS1, SF3B1, SMAD4, SMO, TP53

Column: MOL2-15-2363-s001.docx-9-Gene_HUGO_Symbol
Genes (14): ALK, BRAF, CCND1, CCND3, EGFR, FGFR2, FGFR3, IDH2, MAP2K1, MET, MYC, PIK3CA, SMAD4, TP53
